Paper: PMC10944575
Source: Rummagene, which extracts columns of genes from supplementary tables. Genes are given as human symbols even where the study used another organism, and not in the table's order.

Column: supplementary_table_4_cytoscape_results_bbae093.xlsx-Nodes-Network_nodes_information
Genes (76): ABL2, AKAP13, AMOT, AQP3, AR, CAMK2A, CCDC13, CD55, CDC25C, CELF2, COPS5, COQ10B, CREB1, CTBP2, DSTYK, EGFR, EP300, ERBB2, FAM227B, FBXO38, GATA3, GBE1, GSE1, GTF2A1, HES1, HIF1A, HSPA8, INTS4, ITFG2, KIAA1191, KLHL41, KRTAP13-2, LAMTOR2, LTA4H, MAPK1, MAPK3, MEF2C, METTL21A, METTL8, MIF, MITF, NDUFV2, ONECUT1, P4HTM, PCM1, PIK3C2A, PNISR, PRKACA, PRKN, PTPN12, RASGRF1, RBMS3, ROR1, SLC10A7, SLC14A2, SLC37A2, SOX10, STAT2, STK17B, STMN1, SVIL, SYT11, TAF1, TESK1, TGFBR2, TMEM115, TRIM69, UBB, USO1, XPNPEP3, YAP1, YWHAZ, YY1, ZC3H6, ZCCHC24, ZNF426
